Paper: PMC10119155
Gene lists read by software from the paper's tables and supplementary files (Rummagene). Names were converted to human gene symbols, whatever the organism studied; row order is not kept.

Column: 42003_2023_4755_MOESM4_ESM.xlsx-Fig_3d-Target_Gene
Caption: Source data has been provided as Supplementary Data **1**  Supplementary Data 1
Genes (91): ABHD5, ACIN1, ANKRA2, ANPEP, ATP5MC1, BHLHE40, BRI3, CAPNS1, CARHSP1, CD151, CD37, COX4I1, CSRNP1, CYTH1, DCTN2, DHFR, DUSP1, EEF1D, EIF2S2, EPB41L3, EREG, ESYT2, FBXO11, FOS, FOSB, FOXO3, GPR183, GRN, GSDMD, HLA-DRB1, HMGCS1, HNRNPU, IFITM2, IL1B, JUN, KLF6, KLHL28, LGALS1, LGALS9, MAPRE2, MEF2D, MYADM, NEBL, NFE2L2, NFKBID, NR4A2, NR4A3, PDE10A, PELI1, PHB1, PNPLA2, POLR2J, PPP1R15A, PSAP, RAB2B, RAB3GAP2, RCOR1, RILPL2, RPL29, RPL37A, RPL9, RPS27, RPS27A, RPS29, RPS9, SEC63, SFMBT2, SIK3, SLC35D2, SLC7A5, SOD1, SRGN, SRP14, STK38, STX11, TAMALIN, TIPARP, TMC1, TNFAIP3, TNS3, TPT1, TRIM58, TUFM, TXNL4A, UBA52, USP6NL, YWHAQ, YWHAZ, ZNF331, ZNF502, ZNF75A

Column: 42003_2023_4755_MOESM4_ESM.xlsx-Fig_3f-Symbol
Caption: Source data has been provided as Supplementary Data **1**  Supplementary Data 1
Genes (18): ATF1, ATF2, ATF3, ATF4, ATF5, ATF6, ATF6B, BATF, FOSB, FOSL1, FOSL2, JDP2, JUNB, JUND, MAF, MAFB, MAFF, MAFK
